Paper: PMC9346491
Gene lists read by software from the paper's tables and supplementary files (Rummagene). Names were converted to human gene symbols, whatever the organism studied; row order is not kept.

Column: EMBR-23-e54133-s009.docx-0-Antigen
Caption: individually stained with pre‐titrated APC‐conjugated antibodies for up to 327 selected surface antigens (Table **EV1**)  Table EV1  Click here for additional data file
Genes (46): CD24 CD63 CD28 CD52 CD2 PECAM1 CD22 ITGA1 GP9 CD47 MME CD46 CD36 CD34 ITGB1 CD4 CR1 CD37 CD44 CD9 ITGB2 TNFRSF8 SELL SPN ITGAV CD53 CD7 ANPEP FUT4 DPP4 FCER2 SELE CD27 CR2 CD33 CD6 CD40 ITGB3 CD48 ITGA5 ITGA6 CD38 ENTPD1 CD5 CD8A SELP

Column: EMBR-23-e54133-s009.docx-0-Antigen_1
Caption: individually stained with pre‐titrated APC‐conjugated antibodies for up to 327 selected surface antigens (Table **EV1**)  Table EV1  Click here for additional data file
Genes (42): LAMP2 FAS CD93 CD80 FCAR SDC1 FCGR1A CSF2RB MPL CD69 CD84 IL3RA IL2RG F3 TNFRSF9 KLRD1 TNFRSF1A THY1 ITGAE IFNGR1 IL7R CD82 FLT3 CD83 CD101 CD86 PLAUR NECTIN1 CEACAM8 CSF2RA SEMA4D CD70 CD72 CD74 CEACAM6 CD99 TFRC CSF3R CD68 CD81 NT5E VCAM1
